Paper: PMC9763746
Gene lists read by software from the paper's tables and supplementary files (Rummagene). Names were converted to human gene symbols, whatever the organism studied; row order is not kept.

Column: main.nxml--Gene_name
Caption: be used taking the abundance ratio of the polysome fractions to the monosome (40/60/80S) fractions.2,**3**  Abundance ratio of ribosome fractions used in primary and secondary readoutsSilvestrolPoly/FreeCPSF3TP53BP1SDCBPNOL6PROCR
Genes (5): CPSF3 NOL6 PROCR SDCBP TP53BP1
